Paper: PMC13650738
Source: Rummagene, which extracts columns of genes from supplementary tables. Genes are given as human symbols even where the study used another organism, and not in the table's order.

Column: DA-2026-9191032-s001.docx-1-Protein
Genes (71): ACP5, ADAMTS13, ADAMTS8, ADH4, ADM, ALDH3A1, ALPP, AMY2A, ANGPTL1, APCS, BCHE, BGLAP, CA14, CCDC80, CCL16, CD209, CD83, CDON, CES1, CHGB, CHRDL2, CILP, CLMP, CNTN5, CPM, CXADR, CXCL17, DPP6, DSG2, ERBB2, FABP4, FBP1, GAST, GFRA1, GGH, GGT1, GPD1, GUSB, HAVCR1, HEG1, IGFBP1, IGFBP3, IL1RAP, IL1RN, INHBB, ITGAM, LDLR, LEFTY2, LEP, LRRN1, LTA4H, MRC1, MXRA8, NCAN, NTRK3, PAEP, PLAT, PRSS8, RBP5, RGMA, SCLY, SFRP4, SLITRK1, SPINK6, SSC5D, STC1, TMPRSS11D, TNFRSF6B, VIT, VWA1, WFIKKN2
